Gene lists read by software from the paper's tables and supplementary files (Rummagene). Names were converted to human gene symbols, whatever the organism studied; row order is not kept.

Genes (8): BMP3 GALR1 GATA4 MSX1 SFRP2 SFRP5 SLIT2 WIF1
Column: v1.xml-Table_1-Gene_Name

Paper: PMC5596892
